Source: Rummagene, which extracts columns of genes from supplementary tables. Genes are given as human symbols even where the study used another organism, and not in the table's order.

Genes (188): PTK7 TXLNB ADAMTS18 FAM187A PCARE MALT1 DENND4A TRIM55 MED17 IQSEC1 AIM2 TBC1D8 VWA5B2 NEUROG3 DRC2 ECEL1 HOMER3 PAK1IP1 DHX35 PWWP2B PIP5K1C BAIAP3 USHBP1 KIF15 MAST3 CRB1 LAMB3 GJB4 CNGA4 TACC2 SEMA5B ASB12 LRPAP1 PRDM11 CLEC4F RIPK4 GCN1 CEP72 PHRF1 ZSCAN20 KLHDC7A ENTPD8 NUP153 SYBU TRPM5 SPDL1 TBC1D1 EXO1 SCYL3 CARF SEC23IP SBK2 RNF40 CANX REXO1 TGFBI BLTP2 EXOSC5 ZBBX PRKD1 OVOL1 ABCA3 CDCA2 WDR38 WDR91 ANKS1B TTC7A LMTK1 DCAKD NIT2 MAPK12 KIAA0319 LRP6 SLC38A11 PLXND1 CC2D1A LTN1 LCA5L ADGRL2 MARCO KDM5B NUP188 FASTKD1 COL10A1 CNTN5 SYNGAP1 EPHB6 SASH1 ARHGAP20 LUC7L3 TIMM29 MYH3 ITGA2B NDP FN3KRP PLXDC2 SNX18 CUL9 PWWP3A ITGA1 WDR7 XPNPEP2 CREG2 PLIN4 FGGY ATP13A2 NKX2-1 LAMC1 SLC38A12 ASB16 INSM2 BPIFC HCFC1 BSN E4F1 FREM2 ZNF354C VAT1 SYNE1 MINK1 GORASP2 FARSA SELENOS SLC26A1 L3HYPDH IRX3 PIK3R2 PRRC2A GPRC5C LMAN1L DLL3 OLFML2B PDXDC1 NCOA7 SACK1H SH2B3 GEMIN4 RAG1 USP47 PARD3B ZHX3 SUGP2 GASK1A MAP3K11 ADAM15 NID2 DHDH ESR1 FNDC3B AMPD3 PADI3 PEG3 HECA TMEM131 SEH1L SF1 NIBAN2 USPL1 KLHL2 NBEAL2 CSMD1 P4HTM URB2 ASTN1 LRRC47 MAP4K3 TOP3A PCM1 KRT2 FOXI1 CRAT DEPDC1B RIOK1 ZFP64 HERC1 ASPH POR PIKFYVE GALNTL5 SPATA20 IMPG1 ZNF768 OR4K1 AGTPBP1 MIEF1 ENTPD6 APOBR STRA6
Column: 12864_2014_6322_MOESM1_ESM.xls-S10-Ensembl_Gene_ID
Caption: comprising one-to-one orthologs from human, chimpanzee, macaque and mouse from Ensembl Compara [39] (Figure **1**)  Additional file 1: Table S1: One-to-one orthologous gene families from human, chimpanzee, macaque and mouse included in the analysis. Table S2. Branch-specific non-synonymous (dN) and synonymous (dS) substitution rates from S1. Table S3. S1 human gene divergence and polymorphism data. Table S4. S3 DAF ≥ 1% taking into account only genes with at least one Pn or Ps. Table S5. S3 DAF ≥ 15% taking into account only genes with at least one Pn or Ps. Table S6. S3 DAF ≥ 30% taking into account only genes with at least one Pn or Ps. Table S7. S3 DAF ≥ 60% taking into account only genes with at least one Pn or Ps. Table S8. S1 human gene divergence and polymorphism data using different allele frequency intervals and McDonald-Kreitman test related statistics. Table S9. human branch-specific accelerated genes and Fisher’s test, dN and dS data. Table S10. S9 human gene divergence and polymorphism data. Table S11. 198 genes with similar human branch dN/dS distribution as S9. Table S12. 241 genes with significant positive selection in the human branch by the branch-site test (p < 0.05), and the corresponding false discovery rate p-value, divergence and polymorphism data. Table S13. mammalian-specific genes. Table S14. S1 genes that were significant by the McDonald-Kreitman test (p < 0.05). Table S15. Divergence and polymorphism summary data for genes annotated under different GO terms (N ≥ 40, at least four SNPs per gene). (XLS 9 MB)

Genes (31): TXLNB C2CD2 CDC42 PCSK7 DDX60 KPTN SYBU FHOD1 TLE4 SLC22A8 RMDN2 FBF1 IGSF1 PLG MTIF2 C20orf96 GLB1L2 TMEM131L PARPBP TLE6 MORN3 AKAP11 USHBP1 TTYH1 GARIN2 HPS3 ADGRA1 ITGA2 ATL1 HYOU1 TRIM31
Column: 12864_2014_6322_MOESM1_ESM.xls-S14-Gene_Symbol

Paper: PMC4124166
